Gene lists read by software from the paper's tables and supplementary files (Rummagene). Names were converted to human gene symbols, whatever the organism studied; row order is not kept.

Genes (27): SRP54, KIT, XPOT, CSRP2, EED, ENG, ITGB1, AP3B2, TRAF4, TSPO, CDKN2A, DUSP9, DGCR6, FAS, PTPMT1, CCL28, MAP2K1, NDUFA10, EFNA5, POLR2L, SSBP1, STAT6, RGS5, BRCA1, CCL27, STOML2, PCCA
Column: v1.xml-Table_2-Gene_name

Genes (23): SLA, PTPRC, FAS, TLR2, HSD17B10, PTPN11, GPKOW, PTCHD1, HEXIM1, UPP1, EP300, RNF113A, APAF1, ANO1, PTPRE, ATP6V1G1, YEATS4, NOS1, GNB4, MYO5A, MYC, XBP1, ITGBL1
Column: v1.xml-Table_3-Gene_name

Paper: PMC3439142
